Gene lists read by software from the paper's tables and supplementary files (Rummagene). Names were converted to human gene symbols, whatever the organism studied; row order is not kept.

Genes (5): PTH, MAPK12, NCR1, F7, MAPKAPK5
Column: v1.xml-TABLE_1-Model_1

Genes (6): SPP1, CYP3A4, PRKACA, INSR, AMIGO2, MAPK14
Column: v1.xml-TABLE_1-Unnamed_3

Paper: PMC9896586
